Paper: PMC9024376
Source: Rummagene, which extracts columns of genes from supplementary tables. Genes are given as human symbols even where the study used another organism, and not in the table's order.

Column: mmc1.docx-1-Gene_name
Caption: Supplementary Data 1
Genes (6): ODC1 MMP14 BACH2 POU2AF1 FHL3 EZR

Column: mmc1.docx-6-327_genes
Caption: Supplementary Data 1
Genes (17): POU2AF1 MVP ASB13 GAS1 RHOH STEAP1B RFTN1 PRKDC SPRED2 BCL7A MMP14 MRPL21 MIA3 LPP CTSL EZR BACH2

Column: mmc1.docx-6-758_genes
Caption: Supplementary Data 1
Genes (17): MMP14 C22orf15 LAMA4 RTTN MRPL21 SEMA4C JAG2 CTSL BCR ZNF70 GAS1 GNAZ IFT88 PLD1 MMP11 TOP3B TYROBP

Column: mmc1.docx-6-959_genes
Caption: Supplementary Data 1
Genes (17): PLD1 BCR TRAPPC9 LAMA4 TEAD1 BCL7A LPP DPYSL3 SHB MMP11 BACH2 C22orf15 MMP14 JAG2 ANK2 TOP3B RIN2
